Source: Rummagene, which extracts columns of genes from supplementary tables. Genes are given as human symbols even where the study used another organism, and not in the table's order.

Genes (6): ABCC8, BCKDHB, PGA5, PHKA2, RAB37, ZNF341
Column: pnas.2606891123.sd06.xlsx-emapper-Unnamed_17

Paper: PMC13187794
